Paper: PMC4055426
Source: Rummagene, which extracts columns of genes from supplementary tables. Genes are given as human symbols even where the study used another organism, and not in the table's order.

Column: pcbi.1003671.s017.xlsx-Table_S9-Genes
Caption: were kept for peak identification. The primers used for qChIP analysis were listed in **Table S9**  List of primer sequences used for ChIP-qPCR analysis in T cells. (XLSX)  Click here for additional data file
Genes (9): SOX5, SYF2, CD28, SLAMF1, NR2F6, SCG2, CBX1, L1CAM, GRIA2
